Gene lists read by software from the paper's tables and supplementary files (Rummagene). Names were converted to human gene symbols, whatever the organism studied; row order is not kept.

Genes (6): ATF6 EIF2AK3 ERN1 MBTPS1 SREBF1 XBP1
Column: peerj-09-11652-s004.xlsx-Fig_4B-Unnamed_1; peerj-09-11652-s001.docx-1-Name_Time
Caption: indicated that LBs were enclosed in an ER membrane (scale = 10 µm). See **Fig. S4**  Raw data - Fig. 4B  Click here for additional data file

Paper: PMC8234918
